Paper: PMC9795529
Gene lists read by software from the paper's tables and supplementary files (Rummagene). Names were converted to human gene symbols, whatever the organism studied; row order is not kept.

Column: mmc2.xlsx-Table_S5-Unnamed_4
Caption: Tables S1–S3, S5, S6 and S15–S28
Genes (191): DNAH17, TLN1, TENM4, SPMIP4, ABCB11, BIN1, COG1, SLC19A1, PLIN4, EPX, DLGAP2, CNTNAP1, HLA-DRB1, ZP2, MAN1B1, ZNF292, ATP8A1, SMUG1, TMEM259, SLC67A2, SLC11A1, DUSP1, DROSHA, FAM131B, ADAM18, SYTL3, TDRD15, SLC35A5, DLG5, PIKFYVE, ABCA1, PAPPA, SERPINF2, SATB2, ALDH18A1, P4HA3, ATAD3A, MAD2L1, VWA8, MAP1S, HIGD1C, AQP12A, DCHS2, CCDC148, ALPI, KMT2B, ELF3, HMX2, INTS10, ELOC, ZC3H13, RPS6KA2, ST14, CIP2A, AAK1, SUN1, VPS54, TMEM87B, AHNAK2, SCARA5, ABCB5, IFNGR2, CHSY1, CRYBG1, PARP11, TRPV3, TNRC6C, TBX18, TTC13, COL14A1, TSPEAR, SHF, B3GAT1, ZSWIM5, GALNT2, ADAM8, LRIG3, ADAM12, SI, CTNNA1, MALRD1, FTO, SPATA31D1, MARCHF3, OBSCN, RUVBL1, GUCY2D, SUSD1, WDFY4, WNT4, CLPX, CLSTN1, RIMS1, TFAP2C, VPS13A, PLCG1, MYH7B, PI4KB, CAMSAP3, ZNF862, GPR35, H2AC13, IZUMO1, DOCK4, LCTL, RRBP1, WDFY3, USP28, SCRT1, RTTN, SEC16A, METRN, PRUNE2, MYH7, CCAR2, PDK1, ENTREP1, DHX8, MAST4, ZFHX4, COL1A1, ZNF407, FBXO46, ADGRV1, AKT1, EIF5A, RCOR2, ANO1, ERC2, TUBGCP2, UBALD1, HCAR2, EPPK1, CDH1, FOCAD, VILL, RIMS2, MMUT, SLC13A3, PPP4C, ALX4, CD53, COL22A1, ARHGEF12, GTF3C5, NPAS4, GCN1, ANKRD40, GIP, AMN, LRFN2, CHRNA10, TGS1, TPST2, SLC25A16, NBEA, LRTM3, CAMSAP1, SPTB, VWA2, LILRA1, LRRIQ3, KIFC1, KCNA4, PLEKHA6, ACAD10, CENPV, PACSIN3, DHDH, LZTS2, NF1, RUSC1, SH3PXD2B, OR4K15, AEBP1, PUSL1, PTPN18, DAGLB, CRYBG3, FOXI3, PCSK5, DSE, SLC25A45, SLC52A1, FAAH, VWCE, HDAC1, IL12RB2, NUTM2A, CPS1, PLEKHN1

Column: mmc2.xlsx-Table_S6-Unnamed_2
Caption: Tables S1–S3, S5, S6 and S15–S28
Genes (360): HSPG2, GPR35, DNHD1, PARP1, KRTAP21-1, EIF5A, ADAM8, PRUNE2, AQP12A, CCNL1, CPS1, GIP, TMEM87B, B3GAT1, ASCC3, HCAR2, ACAD10, ZNF358, FAM131B, RAB11FIP1, HMX2, TMEM259, ANKDD1A, PRIM2, CEP68, RCOR2, PLIN4, SMUG1, DAGLB, H2AC13, DDC, MYO10, DCDC1, HIPK1, SERPINF2, CHSY1, SPATA31D1, GCSH, DLL4, AKT1, DGKH, SIT1, EPPK1, PLPPR4, PAOX, MAST4, TGS1, NUTM2A, YARS2, CAMSAP3, IRX4, UMODL1, OR9Q1, NF1, CEP112, NBEA, CCNI, ENTREP1, DNAH8, UBALD1, CASD1, LYAR, KIFC1, MCM7, GALNT2, PUSL1, TBX18, OSBPL10, ADAM18, BCR, CFAP92, OR4K15, HDAC1, MICALL1, COL14A1, B4GALT4, GUCY2D, HIGD1C, NRDC, ENTPD2, CELF2, RNF40, IL12RB2, FBLN2, ANKFY1, FASTKD3, CHRNA10, AKAP8L, RPS6KA1, DHDH, ANKRD11, SI, ELOC, RRBP1, LRRIQ3, ZNF407, KMT2C, PAM, CDH1, TLN1, LNPK, SATB2, VWA2, DOCK4, ADGRV1, CAMSAP1, CNTNAP1, NLRP4, DCAF4L1, ZNF727, VPS54, FTO, DCHS2, TSPEAR, USP28, PARP8, PIKFYVE, EPX, USH1C, PTPN18, ARHGAP29, TUBA3C, PRICKLE1, ZFHX4, MAP3K13, COG1, DLGAP2, OBSCN, SLC13A3, CD53, COL1A1, MYH7B, PAPPA, RTEL1, ZBED5, ANO1, CCDC148, P4HA3, RTL4, GPR68, COL22A1, DUSP1, JSRP1, PITPNB, SUN1, PTMA, MAN1B1, ATP8A1, KCNA4, SYTL3, SETDB2, GPHRB, LCTL, OGFR, WARS1, LRTM3, TEKTIP1, CLPX, DPPA4, PLCG1, ATAD3A, NUTM2F, ACADSB, AVEN, B3GALT4, TTC13, CIP2A, METRN, ZFTRAF1, FOXI3, ELF3, TSEN54, MEI1, TXNDC5, HOXC5, TKT, FLG2, LZTS2, DNAH10, GTF3C5, VWA8, PLEKHA6, NRCAM, DOCK6, SHF, POP5, RUVBL1, VWCE, GCH1, PARP11, CENPV, SOX30, ATRAID, JPH3, TAS2R60, GGT1, INTS10, ADAM12, DNAH17, SPTB, SPDEF, ARHGAP12, SETD2, ZNF513, VPS13A, SCRT1, IL17RA, EFNB2, TDRD15, WDFY4, ERC2, ABCA1, AAK1, TUBGCP2, MARCHF3, PXDN, TRPV4, PKHD1, KANK2, MATN2, HLA-DRB1, RNF19A, AGO1, MUC4, RAP1GAP, SLC19A1, POGLUT1, AMN, ANKRD40, SLC25A45, RABGAP1, EIF3A, PCSK5, SERINC2, SPMIP4, MPRIP, SH3PXD2B, PLEKHN1, BIN1, CCAR2, DRC3, STIP1, SPIDR, NFIA, IFNGR2, INA, DAO, SCN1A, SEC16A, LOXL3, ADORA2B, DHX8, CTNNA1, ABCB5, DLG5, WDFY3, ST14, FBXO46, DFFB, TCF20, PPP4C, DNAAF4, KIF3B, SLC67A2, MYH7, SUSD1, ZNF689, SLC22A13, PTPRT, LILRA1, FAAH, SRPK1, COL11A1, DOK6, IDE, PTF1A, CRTC3, ZSWIM5, TRIM5, CEACAM8, PAN3, CASQ2, SMG1, IZUMO1, NPAS4, ABCB11, AEBP1, GLUD2, MDC1, LRFN2, KCNA7, GTPBP1, KRTAP5-8, ALX4, ARHGEF12, KMT2B, TRPV3, ETFDH, RPS6KA2, KMT2D, PI4KB, TFAP2C, DSCAM, ZMYM1, ZNF292, RRAGD, RTTN, SLC11A1, ZAP70, DR1, ZP2, SPTBN4, FGFR1, VILL, CLIP1, KPNA5, DMBT1, ARHGAP24, MAD2L1, VANGL2, SCARA5, CLSTN1, MAP1S, ALPI, VAV2, MALRD1, CRYBG1, TPST2, SLC52A1, ALDH18A1, ZNF862, DSE, RIMS1, GCN1, AHNAK2, NCKAP1L, PACSIN3, PDK1, NNAT, RUSC1, MMUT, ZC3H13, BRD3, SLC35A5, SLC25A16, FOCAD, WNT4, CRYBG3, TENM4, EXOC8, PTPRU, GNAS, SOD2, SH2B3, TNRC6C, DROSHA, LRIG3, RIMS2, ZFHX3, CUL3

Column: mmc2.xlsx-Table_S15-Unnamed_7
Caption: Tables S1–S3, S5, S6 and S15–S28
Genes (109): CIP2A, TLN1, SLC25A45, COL22A1, COL1A1, VPS13A, UBALD1, EPX, CNTNAP1, VWA2, VWCE, FOCAD, AQP12A, GIP, CPS1, RREB1, WNT16, ALX4, MARCHF3, ELOC, ATP8A1, PIKFYVE, PLCG1, PTPN18, TFAP2C, CHRNA10, ZNF407, TENM4, ABCB5, RUSC1, RBM33, PPP4C, EWSR1, WNT4, SYTL3, GALNT2, SMG6, PLEKHA6, TRPV3, HLA-DRB1, VPS54, TNRC6C, TMEM182, ANKRD40, RCOR2, DFFB, RIMS2, MYH7, OR4K15, DHX8, ACAD10, MAST4, WDFY3, DUSP1, MYO10, RPS6KA2, TGS1, NPAS4, PDGFB, SEMA3D, ALDH18A1, PRIM2, SATB2, KCTD1, ERC2, ADAM12, SH3PXD2B, CWC25, ZNF862, LRFN2, SLC35A5, EIF5A, SMARCA2, PARP11, WDFY4, PTMA, CCDC85C, TDRD15, LPP, GTF3C5, SCARA5, SPTB, NF1, INTS10, PCLO, RTTN, COL14A1, ST14, CDH1, ZP2, IL12RB2, CCDC148, BIN1, TTC13, CRYBG1, ARHGEF12, NBEA, ELF3, PAIP1, TPST2, LRIG3, ALPI, MYH7B, FAM131B, CTNNA1, C6orf89, DAZAP2, GIT1, TSHZ2

Column: mmc2.xlsx-Table_S18-Unnamed_6
Caption: Tables S1–S3, S5, S6 and S15–S28
Genes (5): TSHZ3, SKAP2, FOXP2, MEIS2, MCTP1

Column: mmc2.xlsx-Table_S19-Unnamed_5
Caption: Tables S1–S3, S5, S6 and S15–S28
Genes (10): CUX2, DPYD, ADGRL2, DPH6, NPAS3, POLR3B, PRKD1, CCDC178, ANKFN1, MECOM
